Gene lists read by software from the paper's tables and supplementary files (Rummagene). Names were converted to human gene symbols, whatever the organism studied; row order is not kept.

Genes (32): ANXA2, ARL6IP4, CBR1, CPE, DNAJB6, EEF1D, EIF3I, ENO1, FBN2, FKBP1A, FUBP3, GAPDH, HMGN4, IRF2BP2, LGALS1, MIF, MYL6, NONO, P4HB, PCBP1, PPIA, PPIB, PRDX1, RPL22, RPSA, SEPHS1, SNU13, STC2, SUB1, TRIM21, TUBA1A, VIM
Column: mmc2.xlsx-Supplementary_Table_2-Supplementary_Table_2_Primers_used_in_qPCR_experiments
Caption: Supplementary data 2

Paper: PMC8127515
